Gene lists read by software from the paper's tables and supplementary files (Rummagene). Names were converted to human gene symbols, whatever the organism studied; row order is not kept.

Genes (20): CXCL2, PRDX1, AHRR, AHR, CCL3, CCL4, SOD3, GATA3, TNF, DUOX1, CD86, CCL1, IDO1, CXCL5, PRDX3, CD83, GPX1, FOXP3, CD80, EEF1A1
Column: PHY2-6-e13827.nxml--Gene
Caption: using Applied Biosystem's (Indianapolis, IN) High‐Capacity cDNA Reverse Transcription Kit. Gene‐specific mouse primers, cDNA (**1**)  Primer sets for gene expression analysisIL‐1βIL‐4IL‐5IL‐6IL‐13IL‐17AIL‐22IL‐25IL‐33TNFαCCL1CCL3CCL4CXCL2CXCL5DUOX1GPX1PRDX1PRDX3SOD3CD80CD83CD86MHCIIIDO1AHRAHRRFOXP3GATA3RORgTT‐BETIgEEEF1A1

Paper: PMC6144457
